Source: Rummagene, which extracts columns of genes from supplementary tables. Genes are given as human symbols even where the study used another organism, and not in the table's order.

Genes (39): LRP1 APOC3 NUCLEOLIN SELENOP HP S100A9 PFN1 APOB TTR RELN APCS PZP SERPINA3 CFI APOE APOA4 ALB GAPDH CFH SERPINA1 APOA1 APOC1 CSTB BCHE THBS1 A2M TUBB FGB APOA2 CAT L1CAM GC F12 CLU C3 TF S100A8 GSN HSPB1
Column: ijms-22-03933.nxml--Gene
Caption: protein levels in either biofluids, brain or both, were annotated (Supplementary Table S1 and **Table 1**)  Aβ-binding proteins found in the shared exosomal proteome and their expression tendency in AD. Gene and protein names of Aβ-binding proteins identified in the exosomes isolated from CSF, serum and plasma are indicated in the table, as well as the respective alterations reported in ADA2MALBAPCSAPOA1APOA2APOA4APOBAPOC1APOC3APOEBCHEC1QA, C1QB and C1QCC3C4BPαCATCFHCFICLUCSTBF12FGBGAPDHGCGSNHPHSPB1IGHML1CAMLRP1NCLPFN1PZPRELNS100A8S100A9SELENOPSERPINA1SERPINA3TFTHBS1TTRTUBB

Paper: PMC8070602
